Paper: PMC5033653 (part 14 of 20)
Gene lists read by software from the paper's tables and supplementary files (Rummagene). Names were converted to human gene symbols, whatever the organism studied; row order is not kept.

Column: NIHMS753666-supplement-2.xlsx-pVA03-GENE_IDS_CANONICAL
Genes (1876): MLLT3, FAM20C, AR, SLC34A2, GAGE10, PRDM9, IKZF5, ZNF845, CPSF1, VPS45, ASMTL, ADGRA3, CTCFL, GAGE2A, ZNF700, TFAP2D, EXOC6B, ARFGEF1, TSC22D2, ALMS1, TLL2, OR4Q3, VWDE, INPP4A, G6PC2, ZNF880, DUOXA1, ZNF391, KRT9, CILP2, DOCK6, BCR, TSHZ1, SLC25A48, TEKTIP1, EDEM2, TTR, TMEM67, KMT5A, SRGAP3, ADGRA2, ODF2L, TRPM3, SUV39H1, AHNAK, SRRM2, ARHGEF5, PCDHA5, PFKFB3, LRRC45, LIMA1, LMF2, AKR1C1, GPC6, CFAP46, MAML3, DHRS2, NOTCH4, GPR137, DUOX1, ABCD4, PNKP, SLC2A3, EXD3, WDR45B, RAP1GAP, ESRRA, FAM120B, CSPP1, LRRC37A2, OR5M3, NEFH, IGHMBP2, GOLGA8K, MTUS1, XBP1, ZNF596, DAB2IP, WFDC8, BCL2A1, DIPK1B, TEKT5, CREBBP, CCDC149, ARMC8, DOCK9, YME1L1, SPTBN1, CD109, ROMO1, RBM15, APEH, SMG8, SEC16A, CATSPERT, MUC3A, DHX37, MYL11, DNAH10, SOWAHC, UBASH3A, PRAMEF1, ZNF101, CYP4F3, PREX1, TMEM207, SCAND3, SH3BP4, SPG11, TMEM176A, SLC15A1, EFCAB6, GOLGA6L2, BAIAP3, TMEM232, PEX5, POLQ, GP1BA, CFHR2, TMEM38B, RAB27A, USP42, IL11, NEFM, PARP12, KHDRBS2, UBXN6, PKD2, IL21R, TPM4, RGMB, SLC4A9, LRRC49, ANKRD34B, IGSF9, MYO1C, SLC38A12, ANKRD22, FBXO11, COBL, PRDM12, ENGASE, TRIM64B, LDB3, ENOSF1, CEP85, RGS6, ITPRIPL2, ACAD8, LRRC75B, PIF1, MPZ, DNAH9, FAF1, DCT, CEP164, DNAH1, TNFRSF4, RNF149, ALPK1, BARX2, PIGT, FBXO16, FCN2, KDM6B, SYNPO, FAM13C, IRS2, ZNF623, SCARB1, SPACA3, CCDC159, FAM186B, TEPSIN, VSTM4, BOD1L1, FAM171B, ATXN2, ANKRD26, LRP8, IL2RG, SHC2, SLC6A5, RHBG, ZNF730, ADAMTS5, INF2, USP32, SRP68, AFTPH, BRWD1, GPR107, RGPD3, NEU4, MAD1L1, LIX1, PABPC3, HLA-A, NPBWR2, TYRO3, EHBP1, SLC12A4, MUCL3, NYNRIN, KRTAP9-1, ZNF90, ABT1, PCDHA7, EHBP1L1, ZNF462, ESX1, RASAL1, PROB1, FGFR3, LNP1, ZNF549, PITPNM1, CFI, CEP250, TICAM1, CHD9, SOX3, SP9, TMCO4, VCX, CLK3, F5, CPXM2, UTF1, ERCC4, LPIN2, ALPG, WDR75, ME2, SH3D19, ZNF729, FUT4, RBM34, UPF2, GOLGA6A, C19orf38, MFSD6L, SPATA31A6, EVL, H1-6, OR2T10, NEO1, ATP1A4, PHRF1, CCNYL1, PRKAG2, GOLGA8R, TNRC6B, HES6, CFAP77, SMC1B, HTATSF1, EIF4G1, AUTS2, PTGR3, ERAL1, RMDN3, NPIPB5, MYO16, IVL, TECTB, ZDHHC4, MYH8, HBS1L, SSC5D, GZMB, ZNF212, PRPS1L1, NOL11, CELA2B, RAET1G, MSH5, TNFRSF18, WDR36, EFR3A, SPEG, PLCB3, TBC1D31, TMPRSS9, IGFBP6, TRDMT1, ARHGAP5, FBXO24, ZNF91, SNTG2, SFTPA1, PCDHA10, ZNF425, NECAB3, SLC36A3, INTS5, FOXRED2, BAZ1B, GOLGA5, MSANTD4, ARSD, SLITRK6, CPT1A, CDH11, ARHGAP9, MYO15B, SYNE1, ACAN, MYO15A, ZNF267, CCDC120, SH3GLB1, SUCNR1, MAGI3, KRT75, PCOLCE2, CYP3A43, TCF21, UGT1A10, RAX, NUP214, SULT1C2, PI15, TMPRSS7, CERKL, CDK9, AGBL3, TCHH, SMAP1, ITGA11, CCDC7, FAM216B, NOB1, NUDT19, TCF25, TRIOBP, TRIB3, MRC2, LRRC31, RBBP8NL, ZNF284, TMC2, ANKRD30A, ZC3H12D, TCFL5, AP3B1, KLRF2, MDC1, TRAF3IP2, SLFN13, ACADVL, CLSTN1, SPEN, PDE3A, SCRIB, DPH7, MCM9, TYK2, SYVN1, KRTAP4-8, RCOR2, CABP5, BHMT2, RBM11, NLRC4, SPATA31E1, NWD2, MUC22, DCLRE1A, POU6F1, LYST, IFNA10, OR4X2, TRMT44, SLC12A8, EP300, ANO6, AHNAK2, RNF220, CSF2RA, TRIM38, MFSD12, CPED1, SIRT6, CEP192, NCKAP1L, CACNA1A, SEMA4G, IQCE, MADCAM1, SYCE2, BTNL9, ZNF219, TLN1, FAT2, GARRE1, ENAM, UMODL1, PAPLN, APTX, FOXO3, STAC2, OR51A4, ALX4, MROH9, SPATA31F1, TTLL5, ZNF841, CLCN1, CROCC, VEZF1, METTL23, DYNC2H1, RPTN, DSP, CYP2S1, IGFN1, AEN, ARX, USH1C, PRAMEF4, P3H3, KRTAP5-7, EPHA7, OGFR, PDCD2, CHADL, ZNF213, CDK5R2, SLCO4A1, C17orf58, TIE1, TMEM245, MYO7A, PLD2, OR4F17, VCX3A, TAL1, AGTPBP1, DIAPH1, CLIP2, PRG2, LHX4, PACSIN2, KIF26A, EPB41L4A, CATSPER2, SMLR1, RAI1, TTC28, MUC21, PCLO, TEX15, RBFOX2, ZNF43, NIBAN3, EFCAB13, GOLGA8J, FOXD4L5, BHLHE41, PEG3, SUGCT, DZANK1, PGRMC2, AGER, PGAP6, TRIM48, PIDD1, TSC22D4, ZSCAN20, KCNU1, DYSF, RP1, WDR76, CARD11, RASGRP4, DCHS1, GLA, GTF2E2, DNAH17, SH3BP1, OR2T34, EPHB1, GAGE12J, ADAMTS2, ONECUT2, TMEM154, ZNF586, ZNF93, PLXNB1, TRAFD1, MYO1E, SPAG8, TPSAB1, SLC45A1, SENP5, SPMIP4, COL14A1, CACTIN, LRRC37A, HSCB, ANAPC5, C9, DRC4, PCDHB12, ZNF143, PPP2R1B, ZNRF1, MUC13, BLVRB, PHF21A, CIT, ABCB10, NLRP9, SAMD1, PAQR4, EDC3, LMNTD1, ECEL1, HLA-C, CHST14, DCAF17, DCBLD2, EFEMP1, LMO7, AGAP5, SLC24A1, NUP93, BTLA, ARMC9, PDZD8, HNF4G, GOLGA6D, KRTAP10-6, RPL14, DDX21, TGM6, KLK11, HEATR1, TONSL, SPRN, ARMCX4, EIF4ENIF1, ZNF208, ATAD3C, CLCA1, USP13, DSPP, SEZ6L2, ANGPTL3, PCDHAC1, ZNF827, ABCC1, STAB2, NLRP2, MCM5, AXIN1, BIN1, KMT2C, KCNC2, ADAD1, CDC45, HNRNPDL, POP5, GMEB1, FARS2, OR2T29, PIGO, TRABD2B, KRTAP4-7, CACNA2D3, CNTNAP3, CFAP210, NEB, RNPEP, IL10RA, OR10J5, CNTNAP5, FAM47C, DNAH14, SLC8B1, PDE7B, MAP3K10, DHX57, RICTOR, CLDN5, TIAM2, TRPV2, ARSF, NAP1L3, VTCN1, PFKL, CD38, ICE2, MRGPRX1, SPP1, ARHGEF12, SPANXC, CCDC71, LACTBL1, TES, VPS33A, LAMB4, GPSM1, FAM13B, PTPN3, CMTM7, TECTA, RBM12B, GLIPR1, AGAP4, AGFG2, TBCEL, BCL2L12, AIMP1, NEDD1, DUS3L, LRFN3, VPS37D, DECR1, SYT12, ATAD3A, CABIN1, GTPBP3, NBEAL1, CMYA5, USH2A, DENND6B, H1-5, LRRTM4, TMF1, DHRS4, ACBD4, ZNF343, NEUROD4, CACNB1, MROH2B, F7, LILRA2, BLMH, SHOX2, ZNF708, CD93, SLC9A5, CENPB, CYP26C1, GTF3C2, UGT2B7, ADCYAP1R1, CEP135, DDX51, REPS1, OR5H2, ARHGEF10, XIRP2, PRKD3, GOLGA3, NISCH, TNRC18, DEPDC7, KIAA1549, NRDE2, ADAM8, OTUD7A, DHX8, WDR90, PLEKHG3, PPP4R1, LRRC38, GADD45GIP1, TBCCD1, MMP14, ZNF746, SHF, ZNF230, NOP58, MICALL2, IFITM5, AGAP3, FIBCD1, MED16, ATL3, ASPN, ZXDB, CTIF, ZNF546, ATP8B1, KDM3B, NUTM2G, RRBP1, METTL15, SORT1, KRT6B, IL9R, KRTAP5-5, TINAG, AP1S3, TPSD1, ITPR1, PRKRA, WRN, ZNF511, PDIA2, CELSR1, DARS2, LRP4, P4HA3, KY, LIMS1, EDIL3, APBB1, LRRC34, RBMXL3, ANK3, MAN2A2, NBPF1, SIRPG, IRX1, SLC4A11, CLDN16, NPHP4, FCGR2A, RAPGEF1, AFF1, ANKUB1, ZDHHC13, USPL1, PRNP, ARHGEF37, FLG, SETD4, ZNF30, ZNF567, MLH1, ADAMTS8, SPATA31H1, SYCP2L, COQ5, CXCR1, KNG1, MRPL54, LRRC39, GPER1, OGDHL, IL20RA, ITGB4, SHANK2, NCMAP, PNPLA3, CALB2, CYP4V2, ABCA3, KIF3B, GARIN1A, NOG, CCDC81, RABGAP1L, SURF6, NPIPB6, PLEKHH3, DDX24, TBXA2R, ZPBP, PXDNL, SLC9A4, ATF6, MARS1, PCDHA8, ADAM17, ANXA3, C8A, SORL1, KLHDC4, SNAPC4, ZFP36, KRTAP9-2, ZNF558, MUC4, FMN2, TCIRG1, SLC45A2, QRICH2, KRTAP5-10, SSTR1, UNG, ARID2, OR5F1, MAGEE2, PRMT3, RAD9A, LIPG, ZNF280C, PHYH, MLYCD, PUS10, CSF3R, MTERF2, HLA-DQA1, EXTL3, GABPB1, ANKRD11, ANKLE1, CHST15, ALG13, TRERF1, LRRK2, ARID1B, CNTNAP3B, CHRND, CTNNAL1, SH3TC1, VPS13A, HGFAC, PLA2G2D, LRP2, IL1RAPL2, APPL2, PTPRH, MYH7, ATXN3, TGOLN2, APLP2, NRG2, CC2D1B, KIFC2, POTEE, ZNF57, PIWIL2, MFF, ARL6IP4, PCDH8, NCKAP5, IGSF1, SEMG1, PRKDC, BDP1, CDON, GRIK3, TMEM219, ATP8A1, ANO8, MC5R, KRT26, SBF1, PELP1, TBC1D8, ZNF681, JMJD1C, SIPA1L3, EPHB6, FAM241B, PCSK5, CLVS2, C3, ARHGAP33, CITED2, C8G, HOMER3, FADS6, KRT76, CHD7, NPIPB13, ABCA4, MESP1, MMACHC, PEX39, TSC22D1, POLM, CNOT2, DENND2C, GCN1, NACAD, BMP2K, RPUSD1, MOGAT2, C11orf52, DRD5, DNER, GLDN, SARM1, INPP5K, LY6L, DLX6, SERPINB4, ZNF791, ZFHX4, KIF25, SMIM34, ZBTB7C, TTBK1, ADGRF3, PODXL2, TENM2, RNF148, LRP11, ARID5B, ANKRD52, IKZF2, GGT7, ASAP2, NCOR2, PNPT1, SLITRK5, PACSIN1, NTRK2, PLCL1, PCNX3, SBSN, METTL6, ZNF154, FLG2, HRNR, PDX1, INO80B, LILRA6, ERICH6, C10orf71, GLI1, SPTBN4, EPB41L2, TTC27, HTT, SEMA6B, ZNF660, KRTAP4-3, PTPRQ, NPHP3, C5orf47, DGKH, PKD1L1, DNAH2, KLHL4, DNAH8, SLC9A6, RHBDD1, VSIG2, GPR84, ADAM9, AIP, MAPK11, GUCY2D, CGB8, THOC2, ATXN10, EIF3A, NABP2, MPDZ, MSH3, IFNAR1, ELP1, AHCTF1, CCDC61, GALNT11, EPOR, GAD2, ITGAX, ERCC6, SLC4A2, OR2T33, VWA3A, OR2H1, VSTM5, ZNG1B, SKIDA1, MAK16, CCDC177, LYSMD4, CAPN13, FAM47A, FAT3, DST, ITPKB, KRT35, TIMM22, DNAH11, ZFYVE27, BRCA2, MX1, BRD10, ZC3H3, TXNDC2, HLA-DRB1, PKP1, ARHGAP4, SLF1, HLA-DQB1, DNLZ, HTR2A, ATP12A, SAMD9, ENSA, GOLGA6C, LRP1, SMTNL2, ERAP1, CALCR, SLC16A7, ZNF516, FBXO5, BCHE, RAB11FIP3, MUC6, CBR4, SLC35E4, SCAF4, ADAT1, DTHD1, COL17A1, RETSAT, TTLL4, GBE1, PERM1, PABPC1L, SSH2, HMX3, ABCF1, RRP12, MAGEE1, NAGLU, CNBD2, ANKRD30B, USP17L18, SCNN1D, ACO1, TTC16, POLH, ZC3H6, FOXO6, CEP131, DENND4B, RMP64, WDR62, INTS4, SPARCL1, PLEKHG1, TPSB2, SAA4, NFATC2, ZDBF2, TLR5, CCDC183, POLG, STAT6, TPRX1, FREM2, COL18A1, HRG, MEF2A, APC2, SPINDOC, FOXK2, KMT2B, LANCL3, EEA1, OR10Z1, KRT12, CLCNKB, PRG4, ANKRD31, FAM169A, GSG1L, CDHR5, BCLAF1, KRTAP4-2, TSFM, SEMA4B, MN1, GALNTL5, RHNO1, OSTF1, KIF21B, TSPEAR, LIAT1, SHQ1, TSHR, SLC8A3, CCR8, GOLGA8N, SP140, HARS2, MIIP, HLA-B, TBP, PCDHB15, UNKL, SEMA4D, MYH11, RHOT2, TAS1R1, POLR3D, XYLT2, FERMT2, WWP2, RESP18, TUBA3E, PLXNB2, PKDREJ, ADCY4, CCAR2, LHX3, ERAP2, ZNF429, PHLPP1, INTS7, NDOR1, UGGT1, CTAGE1, GMPR, NXPH3, KRT10, FOXD4L3, SLC12A2, C17orf107, SLC35A5, TUBB8B, ZMYND10, ARID3A, POTEM, PRB4, IQCH, ADAM29, LTBP2, SEC63, GOLGA8A, MUC17, SLC30A9, GOLGA8H, PER3, MAP4K2, ESPNL, NOXO1, COPB1, GPX1, NAA80, GALNT18, GBP7, PLAU, PILRA, CEP152, DYRK3, AHCYL2, NR2F1, OVOL3, MYLK2, DAAM2, MBD3L3, TMX2, PGPEP1L, RNF213, ATXN7, GATA6, DOCK1, VRTN, CYSLTR2, CRAMP1, ZNF226, OR11H1, KRTAP10-11, PRB3, P2RY8, DTX2, BRI3BP, IMPDH1, HSF1, TXNDC5, PLXNA1, ZNF480, SDK1, TMEM115, DPY19L3, MRTFB, HOXB4, ITGAD, GRK7, IK, YLPM1, SAFB2, OTOG, PLIN4, ANKK1, NRK, RNF135, RGPD4, TBL3, NOC4L, ZIC5, STAG3, C6, MRPL51, ZNF77, ATAT1, OR4C13, GOLGA8T, HSDL2, UACA, ABITRAM, PCDHA12, SP1, HCN3, FUT5, RCAN2, ANGEL2, PTPRT, CPZ, MAPT, HARS1, TGS1, ZNFX1, BCL11B, PCDH7, TENT5A, UVSSA, GNB4, WDR41, GOLGA8Q, ZNF195, OAS3, LILRA1, CPSF7, ARL13A, PLBD1, TPR, ADAM7, KRTAP5-4, YAP1, PLD1, PPRC1, ENC1, ZBED4, ASTN2, IMPG2, PRUNE2, RNF20, JAML, PPP6R2, SYNJ1, RPL3L, DHTKD1, FREY1, DDX50, ATG2A, MAML1, ZNF440, ZXDA, ZNF850, OR5K3, IQSEC3, ACADL, SLC43A1, IARS1, NDST2, SLC6A19, CDCA8, SETD2, C2, REXO4, KRTAP12-1, SMYD1, ATP5F1B, CHD1L, NCR3, DUSP18, ACAA1, BSN, RADIL, DNAAF5, ZNF721, AXL, FRMPD2, BAG6, NCAPH, ADAMTS18, CRNN, ACSF2, UAP1L1, SLC26A5, SULF1, GHDC, RNF19B, ZNF544, TRPM5, PSMB9, OR4B1, SKIC3, PCDHB7, CACNA1S, RPP40, RAD51B, CCDC74B, SPINK5, NTRK1, TRIM50, LRRC2, TBX4, OR5K1, ANXA5, SYNE2, APCDD1L, CRLF1, ZNF571, PCDHA1, C6orf132, TIMCC, SOWAHA, FOXR1, NOP9, PKD1, PGA5, ADCY2, ZNF224, METTL26, TSC2, CLEC18A, ZNF345, PPP2R3A, NME7, ZNF536, CC2D2A, AGAP6, PADI3, SIPA1L1, PARP3, POLE3, CCDC89, MMRN1, MARCHF7, CCDC106, FBXO36, CCDC175, ATP7B, KIAA0319L, DOCK10, FABP9, HLA-DRB5, PALLD, PLPBP, MKI67, BARD1, CIMIP4, HRCT1, GMEB2, ZMAT1, ANGPTL7, CMTR1, NPIPB12, TAAR6, FOXD3, GAREM2, ATP13A1, TMEM132B, ITPRIPL1, AIF1L, ACKR2, MYO1A, HERPUD2, ARHGEF17, SMCR8, ACADSB, ZNF419, C6orf47, PLG, CCSER1, KHSRP, FRG1, PYROXD1, PHC3, CROT, RBM28, P3H4, ADAT3, WNT10A, UBQLN3, FEZF1, MAP3K4, NPIPB11, ATRIP, HIVEP1, LONP2, ZNF441, ISM2, UPK3BL1, ANGEL1, HDAC6, ZNF205, SHANK1, MPHOSPH8, GAB2, VPS72, ABCA8, ECM2, MUC19, HSPG2, OTUD6B, ZSWIM6, AKAP8, PILRB, DHX16, CDK11B, MAS1, CIMIP2A, KIF27, SEC62, SLC13A2, FAT4, ZNF808, ZNF674, OR4A16, FAM186A, ADNP2, CDC42BPG, MRPS9, NR4A3, EXO1, MOV10L1, OR2T2, C1QTNF2, TMEM128, KRT86, GOLGA8S, ZNF529, THSD7B, DRD4, PRSS27, TMEM150B, METTL27, ZNF585B, THNSL2, ZFYVE16, ADPRHL1, PRKD1, SEMA4C, ONECUT3, CSF1R, DERL2, KIF1A, GDF9, YARS1, PTBP2, CEBPA, IL1R2, CCL19, OR52B2, ICAM1, CMBL, PLAT, SLC13A1, CFAP206, DDX60L, DBX2, VSIG10, CD5L, CATSPER3, PCNX1, MYO1G, FBXW8, GDF7, ECHS1, RALGAPA1, HLA-DQA2, FAM178B, ICA1L, OSBP2, KRTAP1-1, RELT, FOXD4L1, CNDP1, MYCBP2, CBLC, DNA2, KMT2E, ARNT, FAAP20, FUT3, SYNPO2L, CPEB2, CHAF1A, HAUS1, SHANK3, LZTR1, SZT2, COL4A3, LILRB2, EPB41L4B, ZNF626, CBX4, ZSCAN32, DNAH6, PCED1A, RERE, FANCA, PRX, MACF1, RTBDN, OR10G9, CCL8, TAX1BP1, EPHB4, TUBA8, MAP7D1, NLRP1, NKX2-3, DDX49, ZNF714, LRTM3, SMIM18, PCBP3, ZNF646, PRB1, TNKS, PLCB1, EVPL, ANPEP, FEZF2, CSRNP1, RIPK3, ANKRD9, STK35, HOXA3, SLC7A3, SYCE1, SPDYE1, TSPO2, PLB1, LRP5, KCNC3, UGT1A9, ARHGAP24, PCARE, P3H1, FBXO46, IRF2BPL, POLR3C, SON, MUC7, CDX2, TRIM35, ERICH3, SBF2, STXBP5L, ZNF804B, WBP2NL, KMT2D, PIEZO1, ATXN1, NOX3, UBQLN1, ZNF766, PRB2, TOP6BL, SPARC, IQGAP1, FERMT1, MYO7B, ADAM12, GLS, KBTBD8, LACTB, TSNARE1, CAMTA2, ZAN, AKNA, OR4C46, PAH, NPR3, PTS, SAMD12, RANBP9, TTI1, LBP, ZMYM6, AMDHD1, TRPM7, SPRY4, CTNS, YY1AP1, SETD1B, AHCYL1, PCIF1, HPS6, MUC2, NOTUM, DCAF8L2, NOXRED1, GATA3, PRR36, RTF2, KRT82, ZNF492, PCDHGB2, KCNN3, CEP295, SFMBT2, ACAT1, PLSCR5, ABHD17A, TRIM15, RPGR, PIGL, RCL1, CGRRF1, TLN2, PLCB2, MEMO1, C7orf25, MAML2, ZNF844, MPRIP, AKAP12, ZNG1A, MAMDC4, NEDD4, ODAD2, SLC10A3, TNFRSF10C, VILL, TRIM24, NFE2L3, POC1A, MAPKBP1, LMTK3, EFL1, AFP, PTPN13, DNAJC13, NUP205, TDG, FAM161A, KBTBD13, AP1G2, SEMA6A, CASKIN1, ALK, ZNF664, MYBBP1A, ZNF100, TMEM8B, DDO, CHPF2, MAGEA12, NDUFV3, FRMD5, SCN9A, ADCY10, TMEM139, GALNT5, FRG2, POTEH, RUFY1, PLEKHA6, AKAP5, EFNB1, TTC6, ZDHHC11, CLIP4, RWDD1, TRPA1, ADGRL1, EMG1, AOC2, UBR4, SLIT3, FRMD1, PEX6, SP8, GBF1, ADAMTS16, AMZ1, KLHL31, PDE4DIP, MROH2A, FBRSL1, SYT7, UBR3, MYO3A, LMOD3, GLMP, PDPR, KRTAP4-12, METTL4, DACT3, C1QTNF4, BICRA, NLRP11, APOBEC1, SLC67A1, APOBEC3C, ANKRD36, PALMD, ZNF280D, DBF4B, HRC, C8orf34, CEP128, CNOT12, MED15, STK11, KIR2DL1, SLC7A2, ADAMTS14, RTP4, CD248, TPCN1, GALNT16, ADCY7, KRTAP4-6, FLNB, TTC7A, MPHOSPH10, ROBO3, KANSL1, RNF123, IFT74, TECPR1, PSMD5, KLHL25, GTF2F1, C16orf96, NIN, GALNT7, PCDHA13, MMP2, OR4M1, NLRC3, SAPCD1, ATN1, PTGES2, RBM20, CD163, TMEM231, FIG4, MOGS, KRT18, SLC7A13, LSM14B, FRMD3, ADAMTS20, SLC9B1, COL11A2, NTSR1, CCDC88B, SCAMP2, TMEM80, CRLF2, PPP1R3E, MUC16, CAPRIN2, SIN3A, IL40, PCNT, RFTN2, FAM187B, CDH26, GAL3ST2, KDM5A, PYGM, TTLL7, DRC11, CHD3, FLT1, SLC37A1, MICALL1, FBXO21, CBL, COL7A1, SEC24C, WEE2, PHKB, NECTIN2, DENND4A, KAT6A, BTBD7, EPHA6, CAPN2, MUSK, MMRN2, ZNF749, DOK7, REST, FAM8A1, PCDHA11, TIRAP, GOLGA8O, SENP6, KRTAP5-1, ADAMTS7, JMY, PTCHD3, MRPL58, RP1L1, ZKSCAN8, DMRTA2, ERMAP, CEACAM6, DPPA4, PCDHB13, LIFR, NOP14, OR52B6, SLC34A3, DMBX1, IGF1R, COLGALT1, TRIM67, DOT1L, AVEN, WDR25, KRTAP4-5, SPATS2, TCOF1, FBF1, SPAG1, ZNF585A, RNF103, NWD1, TTN, MOCS3, AREL1, ZFR2, KIF14, CCDC88A, KCNQ5, HS6ST2, LLGL1, OLR1, MAN2B1, FLRT1, HAL, FBRS, LZTS3, ZNF365, EMX2, STK33, DOP1A, TUBGCP6, POM121, FABP7, SAMM50, B4GAT1, OR2T35, CFAP54, ZNF157, FOXD1, SNRNP200, ZNF576, PSMG1, PLEKHG6, SNX27, NXNL1, CEP112, IKBIP, EID2, TUBAL3, RYR1, MOSPD2, AHSA1, ZNF71, ZNF141, SAMD11, TMEM175, ESYT1, MC2R, ABCA12, SPMIP11, SIPA1, PDGFRL, USF3, XXYLT1, RSAD1, XKR7, PCDHB3, MUC12, NAV3, DGKQ, SGCZ, CCDC63, TSSK2
